Gene lists read by software from the paper's tables and supplementary files (Rummagene). Names were converted to human gene symbols, whatever the organism studied; row order is not kept.

Genes (8): C12orf57, C2, C3, C4A, C5, C6, C7, C9
Column: ol5c01865_si_001.pdf-8-Atom

Genes (6): C2, C3, C4A, C5, C6, C7
Column: ol5c01865_si_001.pdf-10-Atom; ol5c01865_si_001.pdf-11-Atom_1

Genes (8): C2, C3, C4A, C5, C6, C7, C9, SUPT20H
Column: ol5c01865_si_001.pdf-10-Atom_1

Genes (9): BBS9, C3, C4A, C7, C9, NUCLEOLIN, PLAC8, SUPT20H, TBL1XR1
Column: ol5c01865_si_001.pdf-11-Atom_5

Paper: PMC12261326
